Paper: PMC5085230
Source: Rummagene, which extracts columns of genes from supplementary tables. Genes are given as human symbols even where the study used another organism, and not in the table's order.

Column: oncotarget-07-35302.nxml--Gene
Caption: the ΔΔCt method. The primer sequences used in quantitative RT-PCR are listed in Table **4**  Primer sequences used in quantitative RT-PCR analysisSERPINB3ReverseDUSP1CHP1KLK5KLK1MT1MAPOA1SHBGCYP1A1
Genes (9): APOA1, SHBG, DUSP1, CYP1A1, SERPINB3, KLK5, MT1M, KLK1, CHP1
